Paper: PMC7538974
Gene lists read by software from the paper's tables and supplementary files (Rummagene). Names were converted to human gene symbols, whatever the organism studied; row order is not kept.

Column: 41408_2020_362_MOESM6_ESM.xlsx-Sheet1-Gene
Caption: database with our RNA-sequencing analysis of FBXO11 KO MDS-L cells (Supplemental Tables S4 and S**5**)  Supplemental Table 5
Genes (693): ABCA6 ABCA9 ACHE ACOT4 ACTN2 ADAM23 ADAMTS10 ADAMTS14 ADAMTS15 ADAMTS2 ADAMTS3 ADAMTS7 ADAMTSL2 ADCY5 ADCY9 ADGRD2 ADGRF1 ADGRL2 ADGRL3 ADORA1 ADPRHL1 ADRA2C ADRB1 AFAP1L1 AGBL4 AGMO AGT AGXT AHRR AIF1L AJAP1 AKR1C2 ALKAL2 ALOX15B ALPK3 AMPH ANGPT2 ANGPTL4 ANKRD18A ANKRD7 ANO1 ANO2 ANOS1 ANXA8 APCDD1 APOBEC3A APOBEC3H APOC2 APOL4 AQP8 ARC ARFGEF3 ARHGAP39 ARHGAP44 ARNT2 ART3 ARTN ASB15 ASIC4 ASS1 ATAD3C ATP1A4 ATP1B2 ATP2B3 ATP8A2 BAALC BBS12 BCL2L10 BCL2L14 BCL6B BEST3 BEX1 BHLHE23 BICC1 BIK BLNK BOK BPI BTNL9 C12orf42 C1QL1 C1orf53 C2 C8orf48 C8orf88 CA14 CACNA1H CACNA2D1 CACNG4 CACNG8 CADM1 CAMSAP3 CAPN11 CASQ1 CAV1 CAV2 CAVIN3 CCDC24 CCDC40 CCDC68 CCDC74A CCDC8 CCL1 CCL22 CCL23 CCNA1 CD180 CD276 CD5L CD70 CD96 CDH4 CDH6 CDKN2B CELF6 CEMIP CERCAM CES1 CES3 CFAP251 CFAP263 CFAP58 CFAP74 CFH CGNL1 CH25H CHD5 CHN1 CHRDL1 CHRM5 CHRNB4 CHRNE CHST4 CIMIP2B CKM CLCF1 CLCN1 CLDN19 CLEC14A CLEC2L CLSTN2 CNFN CNKSR2 CNTNAP2 COBL COBLL1 COL14A1 COL17A1 COL19A1 COL20A1 COL23A1 COL28A1 COL6A5 COLEC12 CORO2B CPE CPNE4 CREB3L1 CREB3L3 CREG2 CRHBP CROCC2 CSF3 CSN1S1 CSPG4 CT45A1 CT45A10 CT45A5 CTRC CTSE CTSV CX3CR1 CXCL11 CXCL5 CYP2B6 CYP2C8 CYP2E1 CYP2S1 CYP3A4 CYP4F11 DACT3 DAPL1 DDR1 DEFA4 DEPP1 DISP3 DLEU7 DLGAP1 DLGAP2 DLL3 DLX1 DLX2 DMRTC2 DNAAF3 DNAH8 DNAI3 DNAJC5B DNTT DPEP1 DRC5 DSG2 DTX1 DYNC1I1 EBF1 EBF3 ECM1 EDA2R EDIL3 EFCAB6 EFNB3 EFR3B ENAM ENKUR ENPP2 EPCAM EPCIP EPSTI1 ESPN ESPNL ETV7 EXOC3L4 EYA1 FAM124A FAM167A FAM171A1 FAM209B FAM3B FAM47E FANK1 FAT3 FBXO27 FEZ1 FFAR4 FGF13 FGF9 FHIP1A FIBCD1 FLNC FLRT2 FOXC1 FOXD1 FRK FSIP2 FUT1 FUT5 FUT6 FZD8 GABRE GAS1 GATA5 GDF11 GFRA1 GFRA3 GGT5 GGTA1 GIPC2 GJA3 GLI2 GLOD5 GLP1R GLYATL2 GNA14 GNG11 GOLGA6L7 GOLGA8M GPC3 GPR153 GPR17 GPR32 GPR34 GPR85 GPR88 GPX3 GRHL3 GRID1 GRIN2D GSG1L GSTA4 GTSF1 H1-0 H2AC17 H2BC3 HAMP HBE1 HBG1 HBG2 HBZ HCAR1 HCRTR1 HES2 HHIP HHIPL1 HMCN1 HOXA11 HOXA13 HOXB6 HOXB7 HPD HRC HS3ST3A1 HSPA1B HSPB6 HSPB7 ICOSLG IFI44L IGDCC4 IGF2 IGLL1 IGSF10 IL15 IL17RE IL22RA2 IL5RA INA INHBA INHBC INPP5J IQCK IRX1 IRX3 ISL2 ITGA11 ITLN1 JCAD JPH1 KBTBD12 KCNC3 KCNE5 KCNG1 KCNIP1 KCNK10 KCNN1 KCNQ3 KCNS1 KCTD1 KCTD14 KIAA1217 KIF1A KLHL30 KLHL33 KLHL4 KLRB1 KNDC1 KRT17 KRT18 KRT7 KRT8 KRTAP5-8 KRTAP5-9 L1TD1 L3MBTL4 LAMA5 LAMC3 LAMP5 LANCL3 LARP6 LCT LDHD LDLRAD2 LGI2 LGSN LHX6 LIF LILRA4 LIMS2 LIPH LMX1B LOC102723475 LPAR3 LPAR6 LPIN3 LRP2BP LRP6 LRRC17 LRRN3 LSAMP LTF LTK LYPD4 MACROD2 MACROH2A2 MAGI1 MAOA MAP10 MAPK15 MAS1 MATN4 MCAM MCF2 MCHR1 MDFI MDGA2 MDH1B MECOM MEDAG MEGF10 MET MFAP2 MFAP4 MGAT5B MICALL2 MMP14 MMP15 MMP19 MMP21 MMP27 MMP7 MMP8 MOCOS MORN4 MPPED1 MRAS MRC1 MSLN MSX1 MSX2 MT1E MT1G MTARC2 MTCL1 MUC4 MYBPH MYO1B MYRF NAP1L2 NCAM1 NCAM2 NDST3 NEBL NECAB1 NECTIN4 NEFH NES NHERF2 NINL NKAPL NKD2 NLRP2 NNMT NOX5 NPTX1 NR1I2 NR5A1 NRG1 NRN1 NRXN1 NRXN3 NTRK3 NWD1 OLFML2B OLIG2 ONECUT2 ONECUT3 OPALIN OR14L1 PANK1 PAQR5 PAQR8 PCDH10 PCLO PCOLCE2 PDE1A PDGFRA PDPN PDZRN3 PEAR1 PENK PHACTR3 PHLDA3 PHLDB1 PITX1 PKHD1L1 PLA2G2D PLAAT3 PLAAT5 PLCL1 PLD3 PLEKHA6 PLPP7 PLXNA4 PNMA8A PNPLA3 POMC POSTN POU4F1 PPEF1 PPM1J PPP1R14C PPP1R16B PPP1R17 PPP1R27 PPP1R9A PRAME PREX2 PRICKLE1 PRICKLE2 PRKCG PRKG1 PRL PRPH PRSS12 PRSS2 PRSS33 PTGER1 PTGER3 PTGFR PTGFRN PTGIS PTH1R PTPRG PTPRH PTPRN PTX4 PYGO1 RAB7B RAI14 RASGRF1 RASIP1 RBPMS2 REEP6 REG4 RELN RFLNA RFTN2 RGL3 RGL4 RGPD3 RGS11 RGS13 RGS9BP RHBDL3 RIMBP3 RIMBP3C RIMKLA RIPPLY3 RLN3 RNASE4 RNF212 ROBO1 ROR2 RORB RPP25 RPS4Y2 RSPO2 RTL9 RUNDC3A RYR1 S100A1 S100B SAGE1 SATB2 SAXO2 SCGB2B2 SCGB3A2 SCN2A SCN3A SCN7A SCN9A SCUBE1 SDK2 SEMA3B SEMA6A SERPINE1 SETBP1 SHC2 SHE SHISA2 SHOX2 SHROOM1 SIGLEC1 SIGLEC12 SIGLEC15 SIX3 SIX4 SKIDA1 SLAMF6 SLAMF9 SLC12A1 SLC13A5 SLC1A2 SLC25A27 SLC26A4 SLC26A7 SLC2A5 SLC34A1 SLC34A2 SLC44A4 SLC52A3 SLC7A11 SLC9C1 SLCO2A1 SLCO5A1 SLPI SMOC1 SNX25 SORCS1 SORCS2 SOWAHC SOX18 SOX30 SOX5 SP7 SPAG17 SPATA18 SPESP1 SPSB4 SPTLC3 SRGAP1 SSC5D SSTR2 ST8SIA5 STAR STOML3 STUM STXBP1 STXBP5L SULT2B1 SV2B SYCP2 SYT1 SYT17 SYT3 TAC3 TACC2 TAFA5 TBX1 TBX18 TCP11 TDRD10 TEAD4 TEX14 TEX15 TGM5 THAP10 THSD4 TIE1 TIMD4 TINCR TKTL1 TLCD2 TMEM187 TMEM200A TMEM232 TMEM272 TMPRSS11D TMT1B TNF TNFRSF11B TNFRSF21 TNFRSF9 TNN TNNI2 TNNI3 TNR TNXB TOM1L1 TP63 TP73 TPM2 TPPP3 TREM2 TRIL TRIM15 TRIM46 TRIM54 TRMT9B TRPC5OS TRPM4 TSLP TUBAL3 UBE2QL1 UNC13B UNC5C UNC79 UNCX UPK3BL1 UPP2 USP2 VPREB1 VSTM4 VWA1 WDR86 WDR93 WNT5A WSCD1 XIRP2 XKR3 ZBTB7C ZFHX4 ZFPM2 ZMYND12 ZNF205 ZNF648

Column: 41408_2020_362_MOESM5_ESM.xlsx-Sheet1-Gene
Caption: (3) Cas9 with FBXO11 sgRNA and expression of the CRISPR-resistant FBXO11.v1sm1 isoform (FBXO11.v1sm1), and (**4**)  Supplemental Table 4
Genes (609): AACS AADAT AARD ABCB11 ABHD15 ABHD17C ACBD4 ACE ACOT9 ACTA2 ACVRL1 ADAMTS7 ADAMTSL2 ADAP2 ADCY6 ADGRB2 ADGRD1 ADGRF3 ADGRG6 ADRA2C ADRB1 ADSS1 AIG1 AKAP5 ALCAM ALDH1B1 ALDH2 ALDH3B1 AMOT ANKEF1 ANKFN1 ANKH ANXA1 AP3B2 APBB1 APOBEC3F APOBEC3G AQP3 AQP6 ARAP2 ARHGAP24 ARHGAP5 ARHGEF11 ARHGEF12 ARID3C ARMC9 ASB13 ASL ASPHD1 ATOH8 ATP7B B4GALNT1 B4GALNT4 BAALC BAIAP3 BCAM BCL11B BEGAIN BHLHE41 BICDL1 BIRC7 BLK BLVRA BMP6 BMPR2 BRSK2 BSPRY C1orf54 C5orf63 CA2 CACNA1D CACNA2D1 CACNA2D3 CARD10 CARD16 CARD9 CARMIL1 CASKIN1 CASP1 CATSPER1 CAVIN4 CBLB CCNJL CCSER1 CD200 CD276 CD300A CD300C CD300LG CD38 CD3E CD40 CD6 CD70 CD79A CDKN1A CEACAM19 CEMIP2 CEP170B CERS1 CES4A CFAP161 CGN CHD7 CHGB CHRM3 CHST14 CITED1 CKM CLEC12A CLEC12B CLEC2A CLEC3B CLMN CLNK CLTCL1 COCH COL5A1 COL5A2 COL6A2 COMTD1 CORIN CPED1 CPQ CRACR2B CRMP1 CRYBB1 CRYBB2 CRYBG3 CSF1 CSTA CTDSPL CTNNAL1 CTSH CTSZ CYP1B1 CYP26A1 CYP3A5 CYP51A1 DACT3 DAPK2 DDR1 DENND2D DENND5B DEPP1 DHCR24 DHCR7 DHRS2 DHRS9 DHX32 DLG3 DLL1 DLL3 DNM3 DOCK4 DOCK6 DOK3 DOK7 DPY19L2 DRD4 DSC2 DTX3 DUSP4 DUSP9 DZIP1L E2F5 E2F7 EEF1A2 EFNA2 EHD4 ELFN1 EMP1 EOMES EPB41L3 EPHA1 EPHB2 EPHB3 EPHB4 FADS3 FAIM2 FAM110D FAM131B FAM167A FAM86B1 FARP1 FAT4 FBXO11 FCER1A FCRLB FGD5 FIBCD1 FKBP10 FLT4 FN3K FOXC1 FOXO1 FSTL5 FYN FZD5 GABRR2 GADD45B GALE GAREM1 GARRE1 GAS1 GAS2 GAS2L3 GATA1 GCH1 GGTA1 GIMAP2 GIPR GJA3 GJB2 GLTPD2 GNAI1 GOLGA8M GPR142 GPR157 GPR176 GPRIN3 GRID1 GRTP1 GYPE GZMM H3C6 HABP4 HACD1 HAGHL HBD HELZ2 HEMGN HERC5 HES6 HGD HLA-B HLA-C HLA-DMB HLA-DPA1 HLA-DPB1 HLA-DRB1 HLA-DRB5 HMOX1 HMX3 HOMER3 HOPX HOXA11 HOXA13 HOXA3 HOXA5 HOXB5 HOXB6 HPSE2 HR IAH1 ID3 IER3 IGDCC4 IGF2R IGFBP7 IGSF3 IGSF9 IGSF9B IL1B IL1R1 INHBE INPP1 INSR IQSEC2 IRX3 ISM1 ISYNA1 ITGA3 ITGA6 ITGAX ITPRIPL2 JAKMIP2 KBTBD11 KCNC3 KCNIP2 KCNK15 KCNMB4 KCNQ2 KDM7A KIF13A KIF1C KIF26B KIRREL3 KLF12 KLF15 KLF8 KLHDC7B KNDC1 KREMEN1 KREMEN2 LACC1 LAMA5 LAMB3 LAMC3 LAT LDLR LGALS9 LGI4 LILRA1 LILRB1 LILRB2 LIMS2 LIPN LLGL2 LMTK1 LPP LRMDA LRRC25 LRRC43 LRRC49 LRRC4B LTB LTBR LYZ MAFA MAGI1 MAGI2 MAN1A1 MAN1C1 MAPKAPK3 MCF2L MCF2L2 MCUB MDFI MERTK METRN METRNL MGAM MGAM2 MICAL2 MMEL1 MMP15 MMP17 MOB3B MPL MPP7 MRGPRE MS4A3 MSRA MSRB3 MSX1 MTCL1 MTCL3 MTUS1 MYCL MYCT1 MYO1B MYO5C MYOF MYORG MYT1 N4BP3 NACC2 NAV2 NCF1 NECTIN1 NEDD4L NEGR1 NFAM1 NFIB NHERF2 NHS NMS NOTUM NPM2 NPR3 NPTXR NR1H3 NRP1 NXPH4 OASL OBSL1 OPHN1 ORAI3 P2RX7 P2RY14 P3H4 PADI4 PARD3 PARD3B PAWR PCBD1 PCTP PEG3 PGBD5 PHYH PINK1 PIWIL3 PJA1 PKDCC PKP3 PLA2G15 PLB1 PLCD3 PLCE1 PLD2 PLD4 PLEKHG1 PLEKHG5 PLEKHH3 PLPP5 PLS1 PLSCR4 PLXDC2 PLXNB2 PLXNB3 PLXND1 POGLUT3 PPARA PPBP PPP1R26 PRKCD PRKRIP1 PRR5L PRRT4 PRSS2 PRXL2C PSEN2 PTAFR PTGDR2 PTPDC1 PTPRB PTPRN2 PTPRU PVR PXN QRFP RAB27B RAB32 RAB3B RAB7B RAB9B RASA4 RASSF4 RCOR2 REPS2 RET RFPL2 RGS12 RGS20 RHAG RHOBTB1 RHOBTB2 RILPL1 RNF157 ROBO4 ROGDI RUNDC3B SAMD11 SCML1 SCRT1 SCUBE1 SDR42E1 SEC14L6 SELENON SEMA3B SEMA3F SEMA4C SERINC2 SERPINA1 SEZ6L SEZ6L2 SFXN5 SGPP1 SH2D3A SH3TC1 SHISA3 SHMT2 SHROOM1 SIGLEC14 SIGLEC8 SKIDA1 SLAMF1 SLC12A8 SLC16A14 SLC17A7 SLC25A24 SLC25A29 SLC35D2 SLC35G2 SLC4A4 SLC5A2 SLC8A2 SLITRK5 SMIM1 SMIM14 SNX33 SNX9 SOWAHD SOX18 SOX4 SPATA20 SPATA6 SPATA7 SPDYE5 SPEG SPRY4 SQOR SSC5D SSH3 STAB1 STARD13 STEAP3 STRIP2 STXBP6 SYN3 SYNE2 SYNPO2 SYT2 SYT3 SYTL3 SYTL4 TAMALIN TAS2R4 TBL1Y TBX2 TCF15 TCHH TCIRG1 TCTN1 TDRD9 TENT5B TFRC TGFA TGFBR3L THRB TIE1 TIGD3 TLCD1 TLCD3B TLN2 TLR4 TMCO4 TMEM117 TMEM121 TMEM225B TMEM231 TMEM255B TMEM63C TMIGD2 TNC TNFRSF10B TNFRSF21 TNFRSF4 TNFSF10 TNFSF8 TNN TP53I3 TP73 TPSAB1 TPSB2 TRAM1L1 TRIP6 TRNP1 TSPAN18 TSPAN4 TSPAN6 TSPO TTC38 TTC39B TTC8 TTLL7 TTYH3 TUBB6 TUSC3 TXNRD3 TYMP UBASH3A UGDH UGT2B11 UMODL1 UNC5B USH1G UST VGF VSTM4 VWA1 WEE2 WFDC1 WHRN WNT11 WSB2 WWC1 XKR3 ZBTB32 ZBTB42 ZBTB46 ZBTB47 ZCCHC18 ZDHHC1 ZDHHC15 ZDHHC8 ZEB1 ZFR2 ZMAT1 ZNF135 ZNF296 ZNF462 ZNF469 ZNF492 ZNF676 ZNF793 ZNF98 ZSWIM5

Column: 41408_2020_Article_362.nxml--Gene_name
Caption: component analysis revealed clustering of the three WT and two KO biological replicates (Fig. **2**)  Candidate genes featuring loss of ubiquitination in FBXO11-knockout conditionsRHG09RASF2HNRPCHNRPMMATR3HNRH2PRKDCPGAM5PUR2RABX5ELAV1PSA5MYO1G
Genes (22): BLVRB CCDC97 CORO6 CYP2B6 CYP2F1 CYP2S1 DLGAP1 DMKN FBXO11 HACE1 INAVA JAKMIP2 MAP3K10 PEBP4 PLD3 PRX PTEN SUPT20H TLCD4 WT1 ZNF30 ZNF555

Column: 41408_2020_Article_362.nxml--Gene
Genes (7): ELAVL1 HNRNPC HNRNPM MATR3 MYO1G PGAM5 PRKDC
